Paper: PMC12712428
Source: Rummagene, which extracts columns of genes from supplementary tables. Genes are given as human symbols even where the study used another organism, and not in the table's order.

Column: NPH-249-1036-s001.xlsx-S6_goi-Unnamed_1
Genes (33): ARMC9 BBS2 CFAP141 CFAP144 CFAP157 CFAP20 CFAP206 CFAP210 CFAP221 CFAP298 CFAP300 CFAP45 CFAP46 CFAP54 CFAP61 CFAP77 CFAP91 CFAP97 CFAP99 DMC1 IFT20 IFT43 IFT46 IFT52 IFT57 IFT74 IFT81 MND1 MNS1 REC8 SPAG17 SPAG6 SPO11
